Gene lists read by software from the paper's tables and supplementary files (Rummagene). Names were converted to human gene symbols, whatever the organism studied; row order is not kept.

Genes (1446): A1CF, AADAT, ABCA4, ABCB1, ABCB4, ABCC12, ABLIM1, ABRAXAS1, ACAN, ACHE, ACKR3, ACSM1, ACTA1, ACTBL2, ACTG2, ACTL8, ACTN3, ADAM18, ADAM30, ADAM7, ADAMTS16, ADAMTS18, ADAMTS19, ADAMTS20, ADAMTSL1, ADAP2, ADCYAP1, ADD2, ADGRD1, ADGRD2, ADGRF1, ADGRV1, ADRA2B, ADRB1, AFDN, AGBL1, AGR3, AGTR2, AGXT2, AK7, AKAP4, ALDH1A1, ALDH3A1, ALKAL2, ALLC, ALOX12B, AMBN, AMELX, AMELY, AMER2, AMPH, AMTN, ANGPTL7, ANKRD30A, ANKRD30BL, ANKRD40CL, ANKRD63, ANKS4B, ANO5, ANOS1, ANXA13, AOAH, AOC2, AOC3, APOB, APOBEC1, APOD, APOE, APOL6, AQP11, AQP4, ARGFX, ARHGAP28, ARHGAP36, ARHGAP40, ARHGAP44, ARX, ASCL1, ASPDH, ASPHD1, ASPN, ASZ1, ATP10B, ATP13A4, ATP1A3, ATP1B3, ATP1B4, ATP6V0A4, AURKB, AXDND1, AXL, B4GALNT1, BAIAP2L2, BAMBI, BARHL2, BBOX1, BCL2L15, BEND2, BEST3, BGLAP, BIRC2, BLVRB, BMP2, BMP8A, BMP8B, BNC2, BNIP3, BOC, BOK, BOLA2B, BPIFB1, BPIFC, BRINP1, BRINP2, BSPH1, BTG2, C11orf97, C12orf42, C14orf39, C16orf89, C18orf63, C19orf47, C1QA, C1QB, C1QC, C1QL2, C1QTNF1, C1QTNF3, C1QTNF7, C1orf141, C1orf167, C1orf87, C3, C4BPA, C4orf54, C6, C8orf89, CA1, CA3, CA4, CABP5, CABS1, CACNA1B, CACNA1E, CACNA1G, CACNB4, CACNG4, CACNG6, CAMKV, CAP2, CAPN13, CAPN6, CASP5, CASQ2, CATSPERD, CAV1, CBLN2, CBLN4, CCDC121, CCDC152, CCDC158, CCDC181, CCDC3, CCER1, CCKAR, CCL13, CCL26, CCNE1, CCR5, CCR8, CCR9, CD14, CD163, CD300LD, CD36, CD3E, CD3G, CD55, CD74, CD82, CD8A, CDC20B, CDH1, CDH10, CDH17, CDH19, CDH2, CDH23, CDH4, CDH8, CDK18, CDK6, CDKL2, CDO1, CDRT15L2, CEACAM20, CEACAM6, CELF2, CELSR3, CFAP276, CFAP44, CFAP57, CFAP97D2, CFHR1, CFHR2, CFHR5, CGB3, CGB5, CGREF1, CHAC1, CHAD, CHGB, CHI3L1, CHIA, CHML, CHMP4C, CHODL, CHP2, CHRND, CHRNG, CHST13, CHST3, CHST9, CIB4, CILP, CILP2, CIMAP1A, CKMT1A, CKMT1B, CKMT2, CLDN11, CLDN17, CLDN8, CLEC18C, CLEC2L, CLEC3A, CLEC6A, CLIC5, CLPSL1, CLXN, CMA1, CMKLR1, CNNM1, CNR1, CNTN1, COCH, COL10A1, COL11A1, COL12A1, COL13A1, COL14A1, COL21A1, COL22A1, COL24A1, COL25A1, COL26A1, COL2A1, COL3A1, COL4A3, COL4A4, COL4A6, COL5A3, COL6A5, COL8A1, COL8A2, COL9A1, COL9A2, COL9A3, COLEC10, COLEC12, CORO1A, CORT, COXFA4L2, CPA4, CPE, CPNE5, CPS1, CPXCR1, CR2, CRABP2, CRB1, CRIP2, CRISP1, CRISP2, CRISP3, CRISPLD1, CRISPLD2, CRTAC1, CRYBA1, CRYBA2, CRYGA, CSAG1, CSAG2, CSDC2, CST4, CST7, CSTL1, CT45A10, CT47B1, CT55, CTAG2, CTCFL, CTNND2, CTRC, CTXND1, CWF19L2, CWH43, CXCL10, CXCL11, CXCL9, CYBB, CYFIP2, CYLC2, CYP11B2, CYP19A1, CYP1A2, CYP2A13, CYP2C19, CYP2F1, CYP4A22, CYP4F12, CYSLTR1, DAB1, DACT1, DAOA, DAW1, DAZ2, DAZ3, DBNDD1, DCAF12L1, DCAF12L2, DCAF8L1, DCAF8L2, DCBLD2, DCC, DCP1B, DCUN1D5, DDAH2, DDIT3, DDIT4L, DDX53, DEFB115, DEFB118, DEFB119, DEFB125, DEFB131A, DENND2C, DGKK, DHRS2, DIO3, DISP3, DKK1, DKK2, DLGAP1, DLK1, DLX2, DLX3, DLX4, DMBT1, DMP1, DMRT2, DNAH2, DNAH5, DNAH8, DNAJC5G, DNER, DOK6, DPEP3, DPP10, DPP6, DPPA2, DRD3, DRD5, DSC1, DSC2, DSG1, DSG2, DSG3, DSG4, DSP, DUOXA1, DUSP6, DYTN, ECE2, ECM2, EDN2, EDN3, EEF1A2, EFHD1, EFNA1, EGFL6, EGFR, EGLN1, EGLN3, EGR3, EID2B, EIF4E1B, ELFN2, ELOVL2, ELSPBP1, EMB, EML5, ENTPD3, ENTREP1, ENTREP2, EOMES, EPCAM, EPHA10, EPHA3, EPHA6, EPHA7, EPHA8, EPS8L3, EPYC, EQTN, ERAP2, ERAS, ERBB4, ERICH5, ERMP1, ESM1, ETV1, EVA1A, EVPLL, EVX1, EXD1, EXOC3L4, EZHIP, F11, F13A1, F13B, F2RL1, FABP4, FABP6, FAIM2, FAM110D, FAM133A, FAM163A, FAM181B, FAM237A, FAM241A, FAM24A, FAM43A, FAM81B, FAM90A26, FAM9B, FAP, FAT4, FBLN5, FBLN7, FBXW12, FCAMR, FCER1G, FCGR2A, FCGR3A, FCN2, FDCSP, FER1L6, FGF16, FGF21, FGF7, FGFBP2, FGL1, FHOD3, FIBIN, FIGLA, FKBP11, FMO1, FMO2, FMO3, FMOD, FNDC7, FNDC8, FOLR1, FOS, FOSB, FOXB2, FOXC1, FOXG1, FOXI3, FOXR1, FOXR2, FRMD1, FRMD5, FRMD7, FRMPD2, FRZB, FSHR, FST, FSTL5, FTHL17, FXYD6, FYB1, FZD1, FZD2, FZD5, GABRA1, GABRA5, GABRB3, GABRG1, GABRG3, GADD45A, GAGE1, GAGE2A, GAL, GALNT14, GALNT3, GALNT6, GALNTL5, GAP43, GAS1, GAS2, GAS6, GAS7, GATD3, GBP1, GBP2, GBP4, GBP5, GCA, GCAT, GCNT3, GCSAM, GCSAML, GDF5, GEM, GFPT2, GFRA3, GJA3, GJD2, GKN1, GLB1L2, GLI1, GLIS1, GLT1D1, GLYATL3, GNAI1, GNAT3, GNG12, GNG4, GNGT1, GOLGA8A, GPAT2, GPC3, GPC6, GPI, GPR151, GPR171, GPR22, GPR37, GPR65, GPR88, GPRC5A, GPRC5B, GPX6, GRAMD1B, GRHL2, GRIA1, GRIA2, GRID2, GRIK2, GRIK3, GRIK5, GRIN2D, GRM1, GRM3, GRM4, GRM6, GSTT4, GTSF1, GUCY1A2, GYG2, H1-3, H3-4, H3C10, H3Y1, H4C11, HAO1, HAPLN1, HAPLN2, HAS1, HAS2, HAVCR1, HBA1, HBB, HCLS1, HCN4, HCRT, HES2, HES7, HEY2, HGF, HHIPL2, HIF3A, HIGD2B, HJV, HLF, HMGA2, HMGCLL1, HMSD, HNF4A, HORMAD1, HPSE2, HRC, HS3ST3A1, HS3ST3B1, HS6ST3, HSPB6, HSPB7, HTR3A, HTR3B, HYAL4, HYDIN, IBSP, IDI2, IER3, IFI44L, IFITM2, IFITM3, IFITM5, IFNA13, IFNG, IGF1R, IGF2, IGFL3, IGLL1, IGSF10, IHH, IKZF1, IL13RA2, IL17RD, IL1RAPL1, IL20RB, IL2RA, IMPG1, INA, INSRR, IRF7, IRS4, IRX5, ISLR, ISLR2, ISM1, ISM2, ITGA10, ITGA11, ITPKC, IZUMO2, IZUMO3, JAG2, JCHAIN, JPH2, JPH3, KAZALD1, KBTBD12, KBTBD13, KCNA2, KCNA3, KCNA4, KCNC2, KCND2, KCNG1, KCNH7, KCNJ12, KCNJ3, KCNK12, KCNK17, KCNK3, KCNMA1, KCNU1, KCTD16, KDF1, KERA, KIAA1549L, KIF1A, KIF26A, KLF4, KLHL13, KLHL28, KLHL38, KLHL41, KLK1, KLK10, KLK14, KLK2, KLK4, KLK7, KNG1, KRT14, KRT17, KRT18, KRT19, KRT222, KRT7, KRT72, KRT77, KRT83, KRTAP4-4, L1CAM, LCE6A, LCN8, LDLRAD1, LDOC1, LENG1, LGI1, LGI3, LGR6, LGSN, LHX5, LIFR, LIN28A, LIN28B, LOC102724197, LOX, LOXL1, LPAR3, LRP2, LRP2BP, LRRC17, LRRC32, LRRC36, LRRC38, LRRC72, LTBP2, LTBP4, LTK, LUZP4, LYNX1, LYPD6B, LYZ, LYZL1, LZTS1, MAGEA1, MAGEA10, MAGEA12, MAGEA3, MAGEA4, MAGEA6, MAGEA8, MAGEA9B, MAGEB1, MAGEB2, MAGEB6, MAGEL2, MAL2, MAN1A1, MARCO, MATN4, MDGA1, MDGA2, MEF2C, MEIS3, MELTF, MEP1B, MEPE, MEST, METRN, MFAP2, MFAP3L, MFAP4, MGAT4D, MICA, MISP, MLC1, MMP1, MMP12, MMP16, MMP20, MMP27, MMP3, MN1, MOBP, MORC1, MORC4, MROH2B, MSC, MSMO1, MSR1, MSTN, MTSS1, MUC1, MUC17, MUC19, MUCL1, MX2, MXI1, MYBPC2, MYH1, MYH10, MYH13, MYH14, MYH2, MYH3, MYH4, MYH8, MYL1, MYLK4, MYO3A, MYO6, MYOC, MYOD1, MYOM2, MYORG, NAA11, NANOGNB, NDN, NDST4, NECAB2, NECTIN4, NEGR1, NELL1, NELL2, NEXN, NHSL2, NID2, NKAIN4, NKAPL, NKX2-2, NKX2-3, NKX6-2, NLRP13, NLRP2B, NLRP4, NLRP9, NMB, NMBR, NMI, NMUR2, NNAT, NPAS3, NPPC, NPSR1, NPTX1, NPTX2, NPW, NPY1R, NPY2R, NPY5R, NR2F1, NRAP, NRG3, NRXN1, NTN1, NTNG1, NTNG2, NTRK2, NUMBL, NUP210, NUP210L, NUTM1, NWD1, NXPE1, NXPH1, NXPH3, NXPH4, OCM2, ODAM, OGN, OLFM3, OLFML3, OLIG3, OOSP2, OPN3, OPRD1, OPRPN, OPTC, OR10A7, OR10AG1, OR10H1, OR10H3, OR10H4, OR10J1, OR10Q1, OR10V1, OR11G2, OR13G1, OR14A16, OR14A2, OR1A1, OR1D2, OR1D5, OR1I1, OR1L3, OR1L8, OR1Q1, OR2A4, OR2AT4, OR2G6, OR2L2, OR2L3, OR2M3, OR2M5, OR2T12, OR2V2, OR2W3, OR2Y1, OR4A47, OR4A5, OR4C11, OR4C3, OR4D1, OR4D5, OR4D9, OR4E1, OR4E2, OR4K13, OR4K14, OR4K17, OR4K2, OR4K5, OR4N2, OR4Q3, OR51F2, OR51Q1, OR51V1, OR52A1, OR52B4, OR52K1, OR52R1, OR52W1, OR56A3, OR5A1, OR5AP2, OR5AS1, OR5AU1, OR5BS1, OR5H1, OR5H14, OR5J2, OR5M1, OR6B2, OR6C2, OR6C3, OR6C4, OR6C6, OR6C65, OR6C70, OR6C75, OR6J1, OR6M1, OR6P1, OR6S1, OR6T1, OR7A17, OR7A5, OR7C2, OR7G1, OR8B2, OR8B3, OR8D4, OR8G5, OR8J3, OR8S1, OTOL1, OTOP1, OTX2, OVOL1, OVOL2, P4HA1, P4HA3, PABPC5, PADI3, PADI6, PAGE1, PAGE2, PAGE5, PALD1, PAQR9, PARD6G, PATJ, PAX2, PAX3, PAX5, PAX7, PCDH11X, PCDH15, PCDHA10, PCDHA11, PCDHB6, PCDHGA11, PCDHGB7, PCOLCE2, PCSK1N, PCSK9, PDE3A, PDGFD, PDGFRL, PDK1, PDLIM3, PDPN, PDZD9, PDZRN3, PDZRN4, PFKFB1, PGAM4, PGBD5, PGF, PGLYRP4, PGM1, PGM2L1, PHEX, PHOSPHO1, PHOX2A, PI15, PIK3C2G, PIKFYVE, PITPNM3, PITX3, PIWIL2, PKHD1L1, PKP1, PLA2G2A, PLAGL1, PLCH2, PLCXD3, PLD6, PLEKHH1, PLOD2, PLS1, PLSCR5, PLXDC2, PMAIP1, PMEPA1, PMP2, PNLDC1, PNLIP, PNLIPRP3, PNMA3, PNMA6A, PNMA6E, PODNL1, PODXL2, POSTN, POU2F2, POU3F4, PPP1R3A, PPP2R2B, PPP3R2, PPP4R3C, PRAC1, PRAMEF1, PRAMEF13, PRB1, PRB2, PRDM13, PRDM7, PRDM9, PRKAR2B, PRKX, PRND, PROKR2, PRPH, PRR15, PRR23A, PRR23C, PRR27, PRR36, PRR9, PRRC2A, PRSS35, PRSS38, PRSS8, PSG11, PSG6, PSG7, PSG9, PSMC1, PSMC4, PTCH1, PTCH2, PTF1A, PTGDR, PTGES, PTGFR, PTGIS, PTH2R, PTN, PTPRZ1, PTX3, PWP2, PXT1, PYGM, PYY, R3HDML, RAB11FIP1, RAB26, RAB27B, RAB3C, RAB44, RASD1, RASGRP2, RASL11B, RBM24, RBM46, RBMY1E, RBMY1F, RD3L, REG4, RENBP, RERGL, RETN, RETREG1, RFPL4B, RFX6, RGR, RGS4, RGS7BP, RGSL1, RHBDL2, RHOBTB2, RIMS1, RIMS3, RIT2, RNASE11, RNASE7, RNF183, RNF186, RNF222, RNF32, ROR1, RP1, RSPO1, RSPO3, RTL1, RTN4RL2, RUNX1T1, RXFP1, S100A7, S100A7A, SAA1, SAA2, SACK1A, SACK1D, SAG, SAGE1, SAMD11, SAMD12, SAPCD2, SATB2, SBK1, SBSN, SCARA5, SCARB1, SCD, SCEL, SCG2, SCG3, SCIN, SCN1A, SCUBE1, SCUBE3, SCX, SCYGR5, SDC1, SDK1, SDR16C5, SEC11C, SECTM1, SEMA3C, SEMA4B, SEMA5A, SEMA6D, SEMG2, SEPTIN14, SEPTIN3, SERPINA11, SERPINA12, SERPINA5, SERPINB13, SERPINB2, SERPINB5, SERPINE2, SEZ6L2, SFRP1, SFRP5, SFTPA1, SFTPA2, SFTPB, SFTPC, SFTPD, SGK2, SGMS2, SH2D4B, SHANK2, SI, SIGLECL1, SIPA1L1, SIRT6, SLC10A2, SLC13A1, SLC13A5, SLC14A1, SLC16A3, SLC16A8, SLC17A1, SLC17A2, SLC17A3, SLC17A9, SLC19A3, SLC22A10, SLC22A12, SLC22A24, SLC22A25, SLC22A9, SLC26A3, SLC26A4, SLC26A9, SLC29A4, SLC2A1, SLC2A7, SLC34A2, SLC36A3, SLC38A11, SLC38A4, SLC38A5, SLC39A14, SLC44A5, SLC45A3, SLC4A8, SLC4A9, SLC5A11, SLC5A8, SLC6A13, SLC6A15, SLC6A17, SLC6A18, SLC6A19, SLC7A13, SLC7A14, SLC8A3, SLC9A2, SLCO6A1, SLITRK3, SMAD7, SMAD9, SMIM23, SMIM31, SMIM9, SMOC1, SMOC2, SMOX, SMPD3, SMPDL3B, SMPX, SMTNL2, SNAI1, SNAP91, SNAPC3, SNORC, SOCS2, SOD3, SORBS2, SORCS2, SOST, SOX14, SOX21, SP6, SP7, SPAM1, SPATA3, SPECC1, SPMIP6, SPMIP7, SPNS2, SPO11, SPP1, SPRR2F, SPRR5, SPZ1, SRRM4, SSMEM1, SSTR1, SSX1, SSX2, SSX4, ST6GAL2, ST6GALNAC2, ST6GALNAC5, ST8SIA3, ST8SIA6, STAB2, STAC3, STEAP3, STMN2, SULF2, SUSD2, SUSD5, SVOPL, SYBU, SYCE1, SYNGAP1, SYNPO2, SYT12, SYT15, SYT16, SYT6, TAAR2, TAC3, TAC4, TAF11L13, TAS2R38, TAT, TBC1D19, TBPL2, TBR1, TBX5, TCAP, TCERG1L, TCF7, TDRD5, TDRD7, TDRD9, TDRP, TECTB, TEKTL1, TENM2, TENT5D, TERB1, TERB2, TERT, TES, TEX11, TF, TFAP2B, TFAP2D, TGFA, THBS1, TIGIT, TMCC2, TMCO2, TMEM100, TMEM108, TMEM125, TMEM132E, TMEM163, TMEM171, TMEM200C, TMEM202, TMEM213, TMEM225, TMEM229A, TMEM271, TMEM35A, TMEM92, TMPRSS13, TMPRSS7, TMPRSS9, TMT1B, TNFRSF10B, TNFRSF18, TNFRSF19, TNFSF4, TNNC2, TNNT3, TNP1, TNR, TOPAZ1, TOX, TP53, TPD52, TPD52L3, TRABD2A, TRDN, TREM2, TRHR, TRIM17, TRIM21, TRIM48, TRIM49C, TRIM58, TRIM75, TRPC5OS, TRPM5, TRPM6, TSGA13, TSLP, TSPAN11, TSPAN14, TSPAN18, TSPAN5, TSPAN7, TTPA, TUBA3E, UBE2E2, UGT1A7, UMOD, UPK1B, UQCRFS1, USP26, VCAM1, VCX, VCX2, VCX3A, VCX3B, VEGFA, VGF, VGLL1, VGLL2, VGLL3, VIPR1, VIPR2, VSIG4, VSNL1, VSTM2B, VSTM2L, WDR49, WDR64, WDR72, WFDC2, WFDC9, WHRN, WIF1, WNT1, WNT10B, WNT5B, WNT7B, WNT8A, WNT8B, XCR1, XIRP2, XPNPEP2, ZBBX, ZBED2, ZBTB7C, ZFP42, ZFR2, ZG16, ZIC1, ZIC5, ZNF114, ZNF395, ZNF454, ZNF461, ZNF469, ZNF479, ZNF560, ZNF735, ZNF774, ZNF780B, ZNF804A, ZNF853, ZP4, ZPBP, ZPBP2, ZSWIM2, ZSWIM5
Column: 41598_2024_57527_MOESM2_ESM.xlsx-Supplementary_Table_2-Supplementary_Table_2_Relapse_signature_differentially_expressed_genes_with_log2_fold_change_logFC_and_false_discovery_rate_FDR

Paper: PMC10973371
